Paper: PMC5895739
Source: Rummagene, which extracts columns of genes from supplementary tables. Genes are given as human symbols even where the study used another organism, and not in the table's order.

Column: 41598_2018_Article_24256.nxml--Unnamed_0
Caption: Table **1**  List of the top 50 proteins identified as highly enriched in pseudopodia over cell bodiesSLC25A6TBB2GOT2PHB2SLC25A1SLC25A24ATP5A1ARHGAP1TUBB3TUBB8WDR1GDI2PHBEif3eCCT7TUBBTUBA3FHEHD4ETF1UMPSSLC25A3ACTR10TUBB2BEPHX1NDA3SLC16A3SLC7A5TUBG1ACADMPICALMATP1B1PAICSNXNPSMD12SLC3A2CORO1COXSR1CCTGPIILK1PSMC3PNPHSD17B11EHD1FERMT2G6PDSLC1A5CSASNS
Genes (46): NXN TUBB3 FH G6PD PAICS FLVCR2 PHB1 TUBB FERMT2 SLC16A3 EHD4 EPHX1 SLC1A5 TUBG1 PSMC3 OXSR1 SLC7A5 UMPS PHB2 TUBB2B SLC25A1 ATP5F1A GDI2 SLC25A3 PNP PSMD12 ARHGAP1 SLC3A2 SLC25A6 CCT7 EHD1 ACADM CORO1C TUBB8 HSD17B11 WDR1 TUBA1A PICALM GOT2 ACTR10 ASNS ETF1 ATP1B1 SLC25A24 GPI CS
